Paper: PMC7334419
Source: Rummagene, which extracts columns of genes from supplementary tables. Genes are given as human symbols even where the study used another organism, and not in the table's order.

Column: mmc2.xlsx-Analyzed_variants-Unnamed_3
Caption: based on tissue of origin correspondences (Figure 1A lists the cancer study acronyms, and **Table S1**)  Table S1. Cancer Risk Variants Analyzed in Each TCGA Setting, Related to Figure 1
Genes (249): GMCL1, MPG, EZH2, EHBP1, SLC22A2, SUGCT, ADH7, XAGE3, TFEB, HSPA12A, TP63, RAD51B, MYC, ARL5B, LIMA1, SYT9, LMX1B, CBLN2, TMTC1, ITGA9, HSPA4, RNF43, TMEM218, MBD2, PSMC3IP, FAM3B, TIPARP, NOL10, HHIP, ATXN1, TERT, PPFIBP2, POLD3, BABAM1, TOR1A, FOXL1, FGF10, TNS3, XXYLT1, RTEL1, ASTN2, INCENP, BAALC, ZNF365, BCAS1, SLC16A8, LRP1, RNGTT, TSHZ1, TBX1, ZBTB38, CDKAL1, DYNC2H1, RASSF3, TMEM170B, TOX3, CYP17A1, IDH1, B3GAT1, DPP6, CSGALNACT1, EIF3H, CUBN, RIMBP2, GDPD5, TBX3, FOXP4, TDP2, ETV6, MED13L, INHBB, TMPRSS2, HOXD3, AADACL2, ALDH2, IGFBP5, DHX35, LAMC3, PHLDB1, CCDC190, WNT2B, MDM4, RHPN2, NREP, HTR3B, ADCY9, PSCA, ZNF808, RAVER2, AFP, KCNS3, TTBK1, PIDD1, MMP14, CRTC3, RUNX1, CYP24A1, KRT8, RNLS, BLTP3A, CDCA7, LGR6, BMP4, WWOX, MYO6, HLA-A, MTX1, GPATCH1, AMFR, TTC9, MLPH, UNC5CL, MRTFA, STAT3, BCL2L11, MOB2, ESRRG, ADH1C, CCHCR1, PRR18, WDFY3, KLF4, RIN3, GRHL1, SIX1, HLA-DOA, PREX1, HOXB1, PIWIL4, MORC1, MTMR3, RALY, LSAMP, ADCY3, HNF1B, TCF7L2, WDR43, BMP2, FRY, PHLPP2, NEDD9, TNFRSF19, TUBA1C, CSRNP3, HNF4G, LAMC1, ECT2L, PPIP5K1, LITAF, GUCY1A2, KLF12, SCAF8, NOS1, TRIM31, SHROOM2, CFAP44, CDKN1A, PNMA8A, IL16, CCNE1, SF3A3, CCND2, CREB5, SLC14A1, KNL1, MAP3K1, ZNF429, PAX8, RSPO1, DUSP10, CUX1, EBF2, TET2, SMAD7, SEMA5B, MYO16, PAX9, XRCC6, CXCR4, KIAA1217, PEX14, EGFR, NPAS3, ANXA13, NABP1, OCA2, FAM124B, WNT4, COX18, TYR, COL23A1, NCAM2, ETFA, TCF4, FGFR2, KCNC4, AGR3, LDAH, ADCY2, PLA2G6, CCND1, C3orf38, LSP1, GOLPH3L, BTBD9, NANP, MGAT5B, STN1, ESR1, POLR3B, FBRSL1, MYO9B, CHRNA3, ARHGAP6, NR5A2, VPS41, SLC22A3, HAUS6, SCARB1, SMC2, RPS21, CLPTM1L, TENM3, ADNP, SLC41A1, HEATR3, KLHDC7A, KCNH1, EPAS1, AR, TTC28, CTNNB1, ACOXL, NEK10, CHRM3, KLK3, FOXP1, CSNK1A1, MSX1, CDH1, EBF1, L3MBTL3, LCORL, FTO, TNFSF10, MACF1, MIPEP, CLEC3A, POU2F2

Column: mmc6.xlsx-isQTLs_I-Unnamed_5
Caption: neck squamous cell carcinoma (HNSC), LUSC, and ovarian serous cystadenocarcinoma (OV) (Figure 2A and **Table S5**)  Table S5. isQTLs Identified across Normal Tissue or Primary Tumor TCGA Projects, Related to Figure 2
Genes (14): LCORL, TUBA1C, ATAD5, SASH1, MIPEP, MECOM, MTAP, CUX2, ITGA9, PRR18, NPAS3, CDKN2B, MUC1, AMFR

Column: mmc7.xlsx-isQTLs_II-Unnamed_5
Caption: LOD scores and relative chromosome locations of isQTLs identified using five TCGA-defined immune signatures (**Table S6**)  Table S6. isQTLs Identified across TCGA Projects, Based on TCGA-Described Immune-Related Functional Signatures, Related to Figure 2
Genes (32): WNT4, SALL3, SLC25A28, KLF2, SHROOM2, B3GAT1, TCF4, KNL1, SIX1, ARHGAP6, LCORL, TOX3, CBLN2, ATAD5, ADNP, MTMR3, MICA, SLC25A44, CASD1, ITGA9, HLA-DQB3, AMFR, COL23A1, STAT3, PEX14, CSNK1A1, FARP2, NKX2-3, NPAS3, HYKK, APOBEC3A, CHRNA3

Column: mmc4.xlsx-Normal_tissue-Unnamed_2; mmc4.xlsx-Primary_tumors-Unnamed_2
Caption: and 0.60 in the normal tissue and primary tumor sets, respectively (Figure S8 and **Table S3**)  Table S3. Expression Correlations between Immune Cell Signature Scores and Immune Benchmark Genes across 17 TCGA Studies (Normal Tissue and Primary Tumors), Related to Figure 1
Genes (58): ITGAX, PECAM1, KLRK1, MS4A1, ANPEP, CXCR4, CCL13, CD33, CD28, FCGR2A, TNF, CCR5, ENPP3, CD55, IL5RA, SDC1, FCGR3A, FAP, ICAM1, CD4, FOXP3, NOS2, NCR1, IL10, CD3G, ITGB2, CTLA4, IRF5, CD27, CCR7, SLAMF7, S100A4, KDR, ARG1, ACTA2, CXCL10, CCR3, IRF4, CD3E, CD14, SLC38A6, MRC1, IL3RA, CD8A, IL2RA, CD3D, CD68, MCAM, CD163, NCAM1, KIT, ADGRE1, P4HA1, CDH5, CR2, CD19, KLRD1, ITGAM

Column: mmc8.xlsx-Potential_targets-Unnamed_2
Caption: and OSM with established functions in the immune system, being involved in cytokine signaling (**Table S7**)  Table S7. Gene Target Predictions, Related to Figure 2
Genes (5): PMF1, SH2B3, SLC25A44, OSM, LIF
